Paper: PMC10822190
Source: Rummagene, which extracts columns of genes from supplementary tables. Genes are given as human symbols even where the study used another organism, and not in the table's order.

Column: 12859_2024_5667_MOESM1_ESM.docx-0-Gene
Genes (6): KLF10 POU5F1 E2F6 BRF2 PRDM14 CTCF
